Paper: PMC12752767
Source: Rummagene, which extracts columns of genes from supplementary tables. Genes are given as human symbols even where the study used another organism, and not in the table's order.

Column: mmc1.docx-0-Symbol
Genes (142): AIP, ANAPC11, ATP5F1D, ATP5F1E, ATP6V0B, B4GALT2, BANF1, BCAN, C1QTNF4, CACNG4, CAMK2N2, CD44, CDC34, CDC42EP4, CDK2AP2, CDK4, CENPB, CERS1, CHPF, CHST12, CIB2, CNIH2, COMT, COQ8B, CRMP1, CSDC2, CSK, CSPG5, CTDNEP1, CTDSP1, CTXN1, CYB5R3, DAG1, DBP, DDR1, DEAF1, DLL3, DPYSL4, DRAP1, DYNC2I2, EFNA2, EGFL8, ENG, ENHO, ERF, GNB2, GPX1, GRAMD1A, GRIN2C, H1-10, H2AX, ISYNA1, ITGB5, KANK3, KLF2, LAMB2, LFNG, LMNA, LRFN4, LRP10, MAP1LC3A, MAZ, MBD3, MGAT4B, MKNK2, MMRN2, MRPL23, MRPL54, MT3, NAA60, NHERF1, NHERF2, NOP53, NOSIP, NPAS3, OLFM2, PALM, PCDHGA1, PDGFRB, PLEKHJ1, PLEKHO1, PLTP, PODXL2, POR, PPP1R16A, PTBP1, PTMS, PTP4A3, PXN, RASGEF1C, RBM42, REEP6, RFNG, RHOB, RNPEPL1, RPL13, RPL18A, RPL19, RPL23A, RPL27, RPL28, RPL35, RPL36, RPLP2, RPS10, RPS13, RPS15, RPS16, RPS18, RPS21, RPS27, RPS28, SCAND1, SDC3, SELENOW, SEMA6B, SGTA, SHC2, SLC24A3, SLC25A39, SMARCD3, SOD3, STX1A, TCF3, TFPT, TIMM8B, TLCD3B, TM7SF2, TMEM132A, TMEM160, TMSB10, TOMM7, TP53I11, TSLIG3C, TTC9B, TTYH1, UBA52, VAT1, VEGFB, VPS37B, VSTM2L, ZNF205

Column: mmc1.docx-0-Ensembl
Genes (155): A2M, AIP, ANAPC11, ARPC5, ATP5F1D, ATP5F1E, ATP6V0B, B4GALT2, BANF1, BCAN, C1QTNF4, CACNG4, CAMK2N2, CD44, CDC34, CDC42EP4, CDK2AP1, CDK2AP2, CDK4, CENPB, CERS1, CHPF, CHST12, CIB2, CNIH2, COMT, COQ8B, CRMP1, CSDC2, CSK, CSPG5, CTDNEP1, CTDSP1, CTXN1, CYB5R3, DAG1, DALRD3, DBP, DDR1, DEAF1, DLL3, DPYSL4, DRAP1, DYNC2I2, EFNA2, EGFL8, ENG, ENHO, ERF, GNB2, GPX1, GRAMD1A, GRIN2C, H1-10, H2AX, HES5, ISYNA1, ITGB5, KANK3, KLF2, LAMB2, LFNG, LMNA, LRFN4, LRP10, MAP1LC3A, MAZ, MBD3, MCL1, MGAT4B, MKNK2, MMRN2, MRPL23, MRPL54, MT3, NAA60, NHERF1, NHERF2, NOP53, NOSIP, NPAS3, OLFM2, PALM, PCDHGA1, PDGFRB, PLEKHJ1, PLEKHO1, PLTP, PODXL2, POR, PPP1R16A, PPP1R3C, PTBP1, PTMS, PTP4A3, PXN, RASGEF1C, RBM42, REEP6, RFNG, RHOB, RNPEPL1, RPL13, RPL18A, RPL19, RPL23A, RPL27, RPL28, RPL35, RPL36, RPL7, RPLP2, RPS10, RPS13, RPS15, RPS16, RPS18, RPS21, RPS27, RPS28, SCAND1, SDC3, SELENOW, SEMA6B, SERF2, SGTA, SHC2, SLC24A3, SLC25A39, SLC39A12, SMARCD3, SOCS3, SOD3, STX1A, TCF3, TFPT, TIMM8B, TLCD3B, TM7SF2, TMEM132A, TMEM160, TMSB10, TOMM7, TP53I11, TSLIG3C, TTC9B, TTYH1, UBA52, VAT1, VEGFB, VPS37B, VSTM2L, ZFP36L1, ZIC1, ZNF205

Column: mmc1.docx-1-Symbol
Genes (135): ABTB2, ACSS1, ACVRL1, AKT2, ANXA2, ARHGEF1, ARID5A, AXL, BBC3, BCL2L12, BRD3, BST2, CCDC102A, CCDC9, CD300A, CDH23, CDK2, CDKN2C, CHAD, CLDN5, COL18A1, COL20A1, COL4A2, COL6A2, COL6A3, CSPG4, CSRP2, CXCL1, DBX2, DLG5, DMRTA2, DNALI1, DOCK6, DUSP1, DYDC2, EEF1G, EGFR, EHD2, EHD4, ELK3, EPHB1, EPHB4, EXOSC7, F2R, FBLN2, FBRS, FCGRT, FLT1, GNG5, GOLIM4, GPR17, GPSM1, H2AC8, HAGHL, HAPLN3, HES6, HK2, HKDC1, HSD17B14, HSPG2, HYAL2, ICAM2, INPPL1, IQGAP2, ITGA11, KCNE4, KCNJ16, KLF6, LAMA4, LIMA1, LMNA, LOXL2, LRP10, LRP5, MAML2, MARVELD1, MASP1, MFSD2A, MIER2, MMP14, MRC2, MYCT1, MYO1C, NEU4, NOTCH1, NOTCH4, NRM, NT5DC2, NTN1, NXN, PARD3B, PATZ1, PDGFRA, PGLS, PLEKHA4, POLD1, POU3F2, PPP1R18, PRR14, PTBP1, PTTG1IP, RAB20, RAVER1, RELA, RHPN2, ROBO4, RSPH4A, SALL3, SBK1, SCARF2, SCRIB, SEMA4B, SFXN5, SH3BP2, SH3GL1, SIX5, SLC1A3, SLC27A3, SLC43A3, SMOX, SPEF1, SPSB1, STX1A, TCF3, TMEM51, TMT1A, TRAF4, VASP, VCAM1, VIM, VPS37B, VWA1, ZBTB7B, ZNF205, ZYX

Column: mmc1.docx-1-Ensembl
Genes (201): ABTB2, ACSS1, ACVRL1, AFAP1L1, AK1, AKT2, ANXA2, ARF6, ARHGEF1, ARID5A, ATP1B2, AXL, BBC3, BCL2L12, BCL7C, BCL9L, BRD3, BST2, CCDC102A, CCDC9, CD151, CD300A, CDH23, CDH5, CDK2, CDKN2C, CHAD, CLDN5, COL18A1, COL20A1, COL4A2, COL6A2, COL6A3, CSPG4, CSRP2, CUX1, CXCL1, CXCL14, DBX2, DLG5, DMRTA2, DNALI1, DNM2, DOCK6, DPYSL3, DUSP1, DYDC2, DYNC2I2, EEF1G, EGFR, EHD2, EHD4, ELK3, EPHB1, EPHB4, EXOSC7, F2R, FBLN2, FBRS, FCGRT, FERMT2, FLT1, FSCN1, GNAI2, GNG5, GOLIM4, GPR17, GPR37L1, GPSM1, H1-10, H2AX, HAGHL, HAPLN3, HES6, HIRIP3, HK2, HKDC1, HSD17B14, HSPG2, HYAL2, ICAM2, ID4, IGFBP3, INPPL1, IQGAP2, ITGA11, JUND, KCNE4, KCNJ16, KCTD5, KLF2, KLF6, LAMA4, LIMA1, LMNA, LOXL2, LRP10, LRP5, MAML2, MARCKSL1, MARVELD1, MASP1, MFSD2A, MIER2, MKNK2, MMP14, MOSPD3, MRC2, MSX1, MYCT1, MYO1C, NCAN, NEU4, NFIX, NOTCH1, NOTCH4, NRM, NT5DC2, NTN1, NXN, OLFML3, P4HA1, PARD3B, PATZ1, PBXIP1, PDGFRA, PGLS, PHGDH, PIAS4, PKN1, PLCB3, PLCD1, PLEKHA4, PLEKHG2, PLTP, PLXNB2, POLD1, POU3F2, PPP1R14B, PPP1R18, PRR14, PSAT1, PTBP1, PTMS, PTTG1IP, PXN, RAB20, RAB3IL1, RAVER1, RELA, RHOB, RHOC, RHPN2, ROBO4, RPL13, RRAS, RSPH4A, SALL3, SAMD1, SBK1, SCAMP4, SCARF2, SCRIB, SEMA4B, SERTAD1, SFXN5, SH3BP2, SH3GL1, SIRT2, SIX5, SKI, SLC1A3, SLC27A3, SLC43A3, SMOX, SORCS2, SPAG6, SPATS1, SPEF1, SPSB1, STX1A, SYDE1, TAGLN2, TCF3, TGFB1, TIMP3, TMEM51, TMT1A, TOB2, TRAF4, TST, UNK, VASP, VCAM1, VIM, VPS37B, VWA1, WSCD1, ZBTB7B, ZNF205, ZYX

Column: mmc1.docx-2-Symbol
Genes (258): ACVRL1, ADAMTS9, ADORA2A, ADORA2B, ADRA2C, AEBP1, AGT, AGTRAP, ANAPC11, ANTXR1, ARHGEF40, ARPC1B, B4GALT1, BACE2, BCHE, BCL2L12, BCL6B, BCL9L, BGLAP, BMP7, C1QTNF1, CARHSP1, CBX8, CCL2, CCN1, CD151, CD300A, CD320, CD82, CDC34, CDC42EP5, CDH3, CDKN1A, CDKN2C, CHAD, CHCHD5, CIB2, CLIC1, CNN2, CNTFR, COL18A1, COL1A1, COL20A1, COL3A1, COL6A2, COTL1, COX4I2, CSRNP1, CXADR, CXCL1, CXCL12, CXCL16, CYB5R3, DACT1, DCN, DDR1, DERA, DLL4, DUSP23, ECE2, EDN3, EFEMP2, EIF5A, ELN, ELOVL5, EMID1, EMP1, ENO3, EPHA2, EPHB4, ERG, ETFB, ETV4, EYA2, EZR, FBLN1, FGFRL1, FGR, FHL3, FJX1, FKBP2, FOXC1, FSCN1, FSCN3, FTH1, FZD9, GATA2, GCK, GIMAP6, GJA4, GLDC, GLIPR2, GLIS2, GNA12, GPR4, GRIN2D, H1-2, HAPLN3, HEBP2, HEYL, HIF3A, HSD17B14, HYAL2, IDH2, IGFBP5, IL17RD, INHBB, ITGA5, ITGA7, ITGB5, KCNE4, KCNIP1, KCTD11, KRT19, LAMC1, LEF1, LGR6, LMNA, LOXL1, LOXL2, LRIG1, LRRC17, LSR, LTBP1, LUZP2, MACROH2A2, MAPKAPK3, MAPRE1, MARVELD1, MASP1, MDFI, MESP1, MGMT, MIDN, MIF, MMP2, MMRN2, MOSPD3, MPG, MSI1, MSX1, MYCT1, MYLK2, NDUFA11, NES, NGB, NHERF2, NHSL1, NMB, NME4, NMU, NOTCH3, NRM, NT5E, NTN1, NTNG2, NXN, NXPH3, ORAI1, PACSIN3, PALM, PDLIM1, PDLIM3, PEMT, PHGDH, PIPOX, PITPNC1, PLAC9, PLAT, PLEKHA4, PMF1, PNMT, POLR2F, PPP1R35, PPP4C, PRR5, PRX, PTBP1, PTMA, PTMS, RASGRP2, RASSF1, RASSF7, RBM42, RGR, RGS20, RGS9, RHBDD3, RHOJ, RNF122, RNF5, RPL11, RPL35, RPL7, RPS10, RPS12, RPS18, RPS24, RPS3, RPS6, SCARA3, SCARF1, SCARF2, SCGN, SEC11A, SEL1L3, SEMA3F, SEMA4B, SHC2, SLC13A5, SLC16A3, SLC16A9, SLC19A1, SLC1A2, SLC24A3, SLC25A39, SLC27A5, SLC29A4, SLC35F2, SLC43A3, SLC4A4, SMO, SMOC1, SOCS1, SOX12, SOX4, SPARC, SPINK8, ST3GAL4, SURF2, TAGLN2, TAP1, TBX3, TBXA2R, TCF3, TCN2, TES, TGFB1, TGFB2, TM4SF1, TNFRSF12A, TNFRSF1A, TNFRSF1B, TNFSF12, TRH, TRIB3, TRIOBP, TRIP10, TSC22D4, UBA52, UBTD1, VAV2, WFDC2, WSCD1, WWTR1, YPEL1, ZDHHC12, ZFP36

Column: mmc1.docx-2-Ensembl
Genes (314): ABHD3, ACVRL1, ADAMTS9, ADORA2A, ADORA2B, ADRA2C, AEBP1, AGRN, AGT, AGTRAP, ANAPC11, ANTXR1, APC, APCDD1, ARHGEF40, ARPC1B, B4GALT1, BACE2, BCHE, BCL2L12, BCL6B, BCL9L, BGLAP, BMP7, C1QTNF1, CARHSP1, CBX8, CCDC28B, CCL2, CCN1, CD151, CD300A, CD320, CD82, CDC34, CDC42EP5, CDH3, CDKN1A, CDKN2C, CHAD, CHCHD3, CHCHD5, CIB2, CKS2, CLIC1, CNN2, CNTFR, COL18A1, COL1A1, COL20A1, COL3A1, COL6A2, COLEC12, COTL1, COX4I2, CSPG4, CSRNP1, CXADR, CXCL1, CXCL12, CXCL16, CYB5R3, DAB1, DACT1, DCN, DDR1, DERA, DLL4, DPYSL4, DUSP23, ECE2, EDN3, EFEMP2, EIF5A, ELK3, ELN, ELOVL5, EMID1, EMP1, ENO3, EPHA2, EPHB4, EPS8, ERG, ETFB, ETS1, ETV4, EYA2, EZR, FADS2, FBLN1, FERMT2, FGFRL1, FGR, FHL3, FJX1, FKBP2, FLT1, FOXC1, FSCN1, FSCN3, FTH1, FZD9, GABRG1, GATA2, GCK, GIMAP6, GJA4, GLDC, GLIPR2, GLIS2, GNA12, GNAI2, GNG12, GNG4, GPC5, GPR4, GPT2, GRAMD1A, GRIN2D, H1-2, H2AC25, HAPLN1, HAPLN3, HEBP2, HEYL, HIF3A, HSD17B14, HYAL2, IDH1, IDH2, IGFBP5, IL17RD, INHBB, ITGA5, ITGA6, ITGA7, ITGB5, JAM2, KCNE4, KCNIP1, KCNJ16, KCTD11, KLF6, KRT19, LAMA4, LAMC1, LAPTM5, LEF1, LGR6, LHX2, LMAN2, LMNA, LOXL1, LOXL2, LRIG1, LRRC17, LSR, LTBP1, LUZP2, MACROH2A2, MAF, MAPKAPK3, MAPRE1, MARVELD1, MASP1, MCL1, MDFI, MESP1, MGMT, MIDN, MIF, MMP2, MMRN2, MOSPD3, MPG, MSI1, MSX1, MYCT1, MYLK2, NBEAL1, NDUFA11, NES, NGB, NHERF2, NHSL1, NMB, NME4, NMU, NOTCH3, NRM, NT5E, NTN1, NTNG2, NXN, NXPH3, PACSIN3, PALM, PDGFRA, PDGFRB, PDLIM1, PDLIM3, PDLIM5, PDZRN3, PEMT, PHGDH, PIPOX, PITPNC1, PKIG, PLAC9, PLAT, PLEKHA4, PMF1, PNMT, POLR2F, PPP1R35, PPP4C, PRR5, PRX, PTBP1, PTMA, PTMS, PTPRZ1, PTTG1IP, RASGRP2, RASSF1, RASSF7, RBM42, RFX4, RGR, RGS20, RGS9, RHBDD3, RHOJ, RNF122, RNF5, ROBO1, RPL11, RPL13A, RPL35, RPL7, RPS10, RPS12, RPS18, RPS24, RPS25, RPS3, RPS6, SCARA3, SCARF1, SCARF2, SCGN, SEC11A, SEL1L3, SEMA3F, SEMA4B, SHC2, SLC13A5, SLC16A3, SLC16A9, SLC19A1, SLC1A2, SLC1A3, SLC24A3, SLC25A39, SLC27A5, SLC29A4, SLC35F2, SLC43A3, SLC44A2, SLC4A4, SMO, SMOC1, SOCS1, SOX12, SOX4, SPARC, SPINK8, ST3GAL4, SUCLG2, SURF2, TAGLN2, TAP1, TBX3, TBXA2R, TCF3, TCN2, TES, TGFB1, TGFB2, TLE3, TM4SF1, TMOD3, TNFRSF12A, TNFRSF1A, TNFRSF1B, TNFSF12, TRH, TRIB3, TRIOBP, TRIP10, TSC22D4, TTYH1, UBA52, UBTD1, VAV2, WFDC2, WLS, WSCD1, WWTR1, YPEL1, ZDHHC12, ZFAND3, ZFP36

Column: mmc1.docx-3-Symbol
Genes (68): ADCY2, ANO10, ARIH2, ASXL3, BPTF, BSN, BTN2A1, CACNA2D3, CDH9, CELF4, CPNE8, DCC, DRD2, ESR1, EYS, FADS1, FADS2, FAM120A, FOXP2, FSTL5, FURIN, GIGYF2, IP6K2, ITSN1, KLF7, LRFN5, LRP1B, MACROD1, MAD1L1, MAML3, MDGA1, MEGF11, NAA11, NCAM1, NCOA5, NEGR1, NKAIN2, NOL4L, OR5V1, PALM, PAX5, PGPEP1, PHF2, PLCL2, POM121L2, PRKN, QSER1, RAB27B, RMDN3, RNF123, ROBO2, SDK1, SEMA6D, SGCZ, SORCS3, SPAG16, TANK, TBC1D21, TCF4, TENM2, TMPRSS5, TPM3, TTC12, ZCCHC7, ZDHHC5, ZKSCAN7, ZMYND8, ZSCAN12

Column: mmc1.docx-3-Ensembl
Genes (69): ADCY2, ANO10, ARIH2, ASXL3, BPTF, BSN, BTN2A1, CACNA2D3, CDH9, CELF4, CIRSR, CPNE8, DCC, DRD2, ESR1, EYS, FADS1, FADS2, FAM120A, FOXP2, FSTL5, FURIN, GIGYF2, IP6K2, ITSN1, KLF7, LRFN5, LRP1B, MACROD1, MAD1L1, MAML3, MDGA1, MEGF11, NAA11, NCAM1, NCOA5, NEGR1, NKAIN2, NOL4L, OR5V1, PALM, PAX5, PGPEP1, PHF2, PLCL2, POM121L2, PRKN, QSER1, RAB27B, RMDN3, RNF123, ROBO2, SDK1, SEMA6D, SGCZ, SORCS3, SPAG16, TANK, TBC1D21, TCF4, TENM2, TMPRSS5, TPM3, TTC12, ZCCHC7, ZDHHC5, ZKSCAN7, ZMYND8, ZSCAN12

Column: mmc1.docx-7-Name
Genes (108): A2M, ANAPC11, ARPC5, ATP5F1D, ATP5F1E, ATP6V0B, B4GALT2, BANF1, BCAN, CACNG4, CD44, CDC34, CDK2AP1, CDK2AP2, CDK4, CHPF, CHST12, CNIH2, CRMP1, CSK, CSPG5, CTDSP1, CTXN1, CYB5R3, DAG1, DEAF1, DLL3, DPYSL4, EFNA2, ENG, GPX1, GRIN2C, H1-10, H2AX, HES5, ITGB5, KANK3, KLF2, LAMB2, LFNG, LMNA, LRP10, MAP1LC3A, MAZ, MBD3, MCL1, MGAT4B, MKNK2, MRPL23, MRPL54, MT3, NHERF1, NHERF2, NOP53, OLFM2, PDGFRB, PLEKHJ1, POR, PPP1R3C, PTBP1, PTMS, PTP4A3, PXN, RFNG, RHOB, RPL13, RPL18A, RPL19, RPL23A, RPL27, RPL28, RPL35, RPL36, RPL7, RPLP2, RPS10, RPS13, RPS15, RPS16, RPS18, RPS21, RPS27, RPS28, SCAND1, SDC3, SELENOW, SEMA6B, SERF2, SHC2, SLC39A12, SMARCD3, SOCS3, SOD3, TCF3, TFPT, TIMM8B, TLCD3B, TM7SF2, TMEM132A, TMEM160, TMSB10, TOMM7, TTYH1, UBA52, VAT1, VEGFB, VPS37B, VSTM2L

Column: mmc1.docx-11-Gene
Genes (44): A2M, AIP, CHPF, CHST12, CIB2, CNIH2, COQ8B, CSDC2, CSPG5, DEAF1, DPYSL4, DYNC2I2, EFNA2, ERF, GPX1, GRAMD1A, H1-10, HES5, LFNG, MRPL23, MRPL54, NAA60, NHERF1, OLFM2, PCDHGA1, PLEKHO1, RASGEF1C, REEP6, RHOB, RPL28, RPL35, RPS18, RPS28, SDC3, SHC2, SLC24A3, SLC25A39, SOCS3, TFPT, TMSB10, TOMM7, TP53I11, VAT1, ZIC1
